Paper: PMC13594956
Source: Rummagene, which extracts columns of genes from supplementary tables. Genes are given as human symbols even where the study used another organism, and not in the table's order.

Column: v1.xml-Table_2-Studied_genes; v1.xml-Table_3-Gene; v1.xml-Table_5-Gene
Genes (5): RABGGTA, FNTB, RABGGTB, FNTA, PGGT1B
